Paper: PMC10353245
Gene lists read by software from the paper's tables and supplementary files (Rummagene). Names were converted to human gene symbols, whatever the organism studied; row order is not kept.

Column: 12882_2023_Article_3240.pdf-5-Gene
Genes (6): AGXT ATP6V0A4 CEP164 HPRT1 NPHP1 SLC4A1

Column: 12882_2023_Article_3240.pdf-6-Gene
Genes (10): AGXT AIRE COL4A4 DYNC2H1 FAH HOGA1 LAMB2 PLCE1 SLC12A1 WT1

Column: 12882_2023_Article_3240.pdf-7-Gene
Genes (9): AGXT COL4A3 COL4A5 KCNJ1 NPHS2 PHEX PKHD1 SDCCAG8 WT1

Column: 12882_2023_Article_3240.pdf-9-Gene
Genes (21): ADCY10 BBS4 CFB CFHR1 CFHR3 CLDN16 COL4A5 FHDC1 GRHPR INF2 NPHP4 NUP133 NUP93 PKD1 PKD2 PLCE1 SLC12A1 SPTB STIM1 TRPC6 WT1
